Paper: PMC11109617
Gene lists read by software from the paper's tables and supplementary files (Rummagene). Names were converted to human gene symbols, whatever the organism studied; row order is not kept.

Column: ADVS-11-2307800-s001.pdf-0-Target
Genes (6): IL5, IL4, IL17A, GAPDH, TNF, IL6
